Source: Rummagene, which extracts columns of genes from supplementary tables. Genes are given as human symbols even where the study used another organism, and not in the table's order.

Genes (10): ANGPT1, ANGPT2, ANGPTL2, FGF1, FGF2, GAPDH, MMP9, PDGFD, VEGFC, VEGFD
Column: CAS-115-1459-s001.docx-1-ILT4

Paper: PMC11093198
